Paper: PMC11546379
Source: Rummagene, which extracts columns of genes from supplementary tables. Genes are given as human symbols even where the study used another organism, and not in the table's order.

Column: ijms-25-11643.nxml-Table_2-Gene
Genes (10): SRC, ITGAE, ROCK2, RGCC, ITGAM, STAT3, FGR, CD82, CDKN1A, CDK5RAP3
